Gene lists read by software from the paper's tables and supplementary files (Rummagene). Names were converted to human gene symbols, whatever the organism studied; row order is not kept.

Genes (65): ACTG2, ALOX12, APH1A, APOBR, ARHGAP15, ATAD2, BCAR1, C5, CASP1, CCL8, CD244, CDC6, CDK2, CDK4, CDX2, CLTC, CNN1, CXCL10, CXCL11, CXCR5, DCAF12, DDX21, DHH, ELF4, FBXW11, FOXO4, FUCA1, GAS1, GNA12, HDAC5, IHH, IL4R, IRAG1, IRF1, JAK1, KDR, LPP, LY6E, MAFB, MEGF9, NFIC, NKD1, NOS1AP, NXPH3, PARP12, PPP1R13L, PRPF8, PSENEN, PSMB8, PSME1, PVRIG, RGCC, SDHB, SDHC, SDHD, SKP1, SP2, SS18, STAT1, TCL1A, TPM3, WNT16, YY1, ZC3H13, ZEB1
Column: crc-25-0468_supplementary_table_1_suppst1.docx-0-Gene

Genes (287): ABI1, ABL2, ACVRL1, ADGRB3, AFF3, AKT3, ALDH2, ANLN, ANXA1, ANXA2, APH1A, APLN, ARG2, ARID3A, ATAD2, ATIC, ATM, AURKA, AURKB, AXL, B2M, BAG1, BCAM, BCL2, BCL6, BIRC5, BLVRA, BMF, BRCA1, BRCA2, BRIP1, BTG1, BUB1, BUB1B, C1RL, CA4, CBL, CCL14, CCL2, CCNA2, CCNB1, CCNB2, CCND2, CCND3, CCNE1, CD248, CD36, CD47, CD79A, CD79B, CDC20, CDC25C, CDC45, CDC6, CDCA5, CDCA7L, CDCA8, CDHR1, CDK2, CDK4, CDKN1A, CDKN3, CDX2, CEACAM1, CEACAM5, CEACAM8, CEBPA, CENPA, CENPF, CEP43, CEP55, CHEK1, CITED4, CLTC, CNTNAP2, COL15A1, COL18A1, COL3A1, COL4A1, COL4A2, CREB1, CTPS1, CTSV, CX3CL1, CYLD, DCAF12, DDIT4, DDX10, DDX21, DEK, DLL4, DTL, DTX1, DTX3L, ECSCR, ECT2, EDNRB, EGF, ELF4, ELL, ELN, EMCN, EPOR, EPS15, EXO1, EZH2, FANCD2, FAP, FEV, FLNA, FMOD, FOXM1, FOXO1, FOXO3, FZD7, GALNT17, GINS2, GJA4, GMNN, GMPS, H3C2, HDAC1, HDAC4, HDAC8, HLF, HMGA2, HMMR, IFI16, IL11, IL7, INSR, IRF4, IRF7, ISG20, ITGAV, ITGB1, ITPKB, JUN, KDM1A, KIAA0040, KIF23, KIF2C, KIF5B, KMT5A, KRAS, LAMB1, LDHB, LMNA, LMO4, LRRC15, LY6E, MAFB, MAGEA12, MAGEA3, MAGEA6, MAGEC1, MALT1, MAML3, MAPK1, MAPKAPK2, MCAM, MCM4, MCM6, MDM2, MEF2D, MEGF9, MELK, MEST, MOCOS, MRE11, NBEA, NDC80, NEK2, NFE2L2, NFIC, NIN, NKD1, NONO, NOS1AP, NOTCH4, NRAP, NRAS, NRG2, NSD2, NUF2, NUP214, NUP98, NUTM2A, ODC1, ORC6, P2RY8, PAFAH1B2, PAGE5, PAK2, PALB2, PARP12, PBK, PDCD1, PDGFB, PDIA3, PICALM, PIK3R1, PLAG1, PLEK2, PLEKHA4, PLVAP, PPARG, PRKACG, PRKCA, PRMT5, PSENEN, PSMB8, PSME1, PTGDS, PTPRB, PTTG1, PVRIG, RAC1, RAD51, RAD51AP1, RAD51B, RAD51D, RAD54L, RBP7, RBX1, RGCC, RHOA, ROBO4, RRAGC, RRM2, S1PR2, SCUBE2, SDHB, SDHC, SDHD, SESN1, SESN2, SFRP1, SH3PXD2A, SHISA5, SKP1, SLC49A4, SMAD4, SMAD9, SNW1, SOCS1, SOX11, SOX17, SPARC, SPARCL1, SPRY4, SRD5A1, SRSF3, STEAP1, STIL, SYCP3, TBC1D10C, TBL1XR1, TCF7L1, TCL1A, TDRD7, TET1, TFG, TGFB1, TMPRSS2, TNFRSF1A, TNS1, TOP2A, TP53, TPM1, TPM3, TPX2, TTK, TTL, TYMS, UBA7, UBE2C, UBE2T, WIF1, WNT2, WNT7B, WT1, XPO1, ZBTB16, ZMAT3, ZNF608, ZNF703
Column: crc-25-0468_supplementary_table_2_suppst2.docx-0-Gene

Genes (14): ABCB1, ABCC2, ABCC9, ACACA, ACLY, ACSL3, ACSL6, ADCY7, ALDH2, ALOX12, ANPEP, ARG2, ATIC, B3GNT5
Column: crc-25-0468_supplementary_table_3_suppst3.docx-0-ABCA6

Genes (14): CA4, CD38, CES1, CES2, CMPK2, CTPS1, CTPS2, DNMT1, DNMT3A, DOT1L, ENTPD1, FUCA1, FUT4, FUT8
Column: crc-25-0468_supplementary_table_3_suppst3.docx-0-BLVRA

Genes (14): GALNT12, GMPS, GPI, GSTM1, GUSB, HDC, HSD11B1, IDO1, IMPDH1, INPP1, ITPKB, KDSR, KMT5A, KYNU
Column: crc-25-0468_supplementary_table_3_suppst3.docx-0-GALNT10

Genes (14): MTAP, MTHFD1L, NAT1, NOS1, NSD1, NT5C3A, NT5E, ODC1, PAFAH1B2, PHGDH, PIK3CA, PIK3CD, PIK3CG, PLA2G7
Column: crc-25-0468_supplementary_table_3_suppst3.docx-0-LDHB

Genes (14): PLPP3, POLD1, POLE, PSAT1, PTEN, PTGDS, PTGS2, RRM2, SCD, SCD5, SDHA, SDHB, SDHC, SDHD
Column: crc-25-0468_supplementary_table_3_suppst3.docx-0-PLCB4

Genes (8): ST3GAL2, SULT1A1, SUV39H2, TAP1, TAP2, TYMS, UGT8, UPP1
Column: crc-25-0468_supplementary_table_3_suppst3.docx-0-SRD5A1

Paper: PMC12573234
